Paper: PMC11127165
Source: Rummagene, which extracts columns of genes from supplementary tables. Genes are given as human symbols even where the study used another organism, and not in the table's order.

Column: mmc1.docx-6-gene
Genes (10): AGPS, KCNN3, TBP, TWIST1, MMP9, ZEB1, HPRT1, MMP2, ORAI1, SNAI1
